Gene lists read by software from the paper's tables and supplementary files (Rummagene). Names were converted to human gene symbols, whatever the organism studied; row order is not kept.

Genes (11): SLC30A1 AK4 HAS2 CSF1 FTO SOCS1 PFKFB3 VASN GAPDH YTHDF2 SLC7A8
Column: 41419_2025_7678_MOESM1_ESM.docx-2-Gene

Paper: PMC12033374
